Paper: PMC3906737
Gene lists read by software from the paper's tables and supplementary files (Rummagene). Names were converted to human gene symbols, whatever the organism studied; row order is not kept.

Column: 11306_2005_Article_13.nxml--Group
Caption: multiple-housed (2 or 3 per cage) during an acclimatization period in the animal house (**1**)  Animal groups and DL-ethionine dose levelsG1G2G3G4G5G6G7
Genes (6): PRB3, C6orf47, GPANK1, BAG6, CLIC1, MSH5
